Source: Rummagene, which extracts columns of genes from supplementary tables. Genes are given as human symbols even where the study used another organism, and not in the table's order.

Genes (211): KCNK16 ITGAX CRHR1 FOSL1 KAT8 KBTBD4 JMJD1C DPEP1 EHMT2 HIP1R VKORC1 SLC39A13 FKBP5 DRG2 SREBF1 BLTP3A RNF103-CHMP3 APOBEC2 ZNF652 ZKSCAN1 GID4 LYN TBX6 SHARPIN TOM1L2 C1orf185 MALT1 DOC2A TAP2 HLA-DRB1 SLC44A4 BTNL2 METAP2 TRMT61A PLEKHA1 CHRNE ZKSCAN3 ASPHD1 CAMTA2 DMWD ILRUN CD19 BLNK CYP21A2 BST2 PSMC3 DRC3 DMC1 SLC35G2 PRSS36 APOE CELF1 GTPBP1 ZSCAN26 INO80E SPPL2C NDUFS3 MYO5C NECTIN2 NDUFS2 NF1 TMOD4 RNF43 PPP2R3A MINK1 ACE R3HDM4 APOC1 BAG6 DDX17 HLA-DRA ITGA2B CTSH IL34 LY6G5B SNRPC ATPAF2 DARS1 CTSW TNXB ANKHD1 PLEC MARK4 ENAH PRRC2A LRCH4 RSPH6A WDR20 NRBF2 ALDOA TSBP1 MAPT IQCK SLC38A12 RAI1 FIBP AKT3 C1QTNF4 NUP160 POU5F1 SYMPK ZNF226 TLCD3B TMEM101 RAB8B MYBPC3 FGFRL1 ATXN7L1 CEACAM19 MUC21 LILRB2 ZSCAN31 SUN2 ZNF227 WHR1 BCKDK ZSCAN23 NPFFR1 CBY1 UBE2L3 NOTCH4 CSNK2B HLA-B INAVA KANSL1 FBXO46 TAF6 ZKSCAN4 LY6G5C MTCH2 TAOK2 PEMT GPANK1 SCAPER SNRPD2 SETD1A ZNF3 NR1I3 NDST3 NCK1 GDPD3 MEIOSIN FNBP4 SIX5 MARK3 TOMM22 TMEM184A THAP3 LRRC37A AXL EPHB4 CCDC62 PSORS1C2 ENO3 HLA-DQA1 PPP4C ZAN HLA-DQB1 TMEM175 SHISA4 EML2 PRSS53 SNX32 TOMM40 DGKQ PHB1 KCTD13 MSL2 SPI1 PI4KB VPS37B ZNF646 LILRA5 STH SKIC2 PITPNC1 FAF1 YPEL3 KDM4B MYO15A MAPK8IP1 SPATA33 CCDC6 RTN2 QPCTL DMPK HEY2 AGBL2 FAM227A TMEM106B PTPMT1 SPARCL1 ADAMTS4 TOMM40L GPATCH8 CPSF6 TMEM219 BCL7C CKB RAPSN FBXL19 LSM12 KLC1 CHMP1A DNAJC11 HSPA4 CPNE7 LACTB NKAPL ABHD16A UNC5CL
Column: 13195_2024_1609_MOESM5_ESM.xlsx-211_cross_disorder-symbol

Genes (1140): GTF2I ACTR10 FCHO2 KCNK7 KIT CD83 C1QTNF4 NRXN1 SETDB1 KREMEN1 MC4R RAB3IL1 NECTIN2 KDF1 ATP6V1G2 SLC75A1 RMC1 ATP2A3 CCHCR1 EIF3M RELN C2 NRF1 PICALM MT1E PRAM1 PRICKLE2 SNAP91 EPHA1 ESRP1 SEC16B SAMD8 USP1 RECQL4 FNBP4 TFPI PGS1 DNAH8 OVOL1 KCNK5 PACSIN3 CARF SETD1A MYRF NUP160 SPDEF MARK3 ZFP36L2 PIGV ITGA2B ASPHD1 EHMT2 STAG3 OSER1 ERCC2 SNF8 CR1L TYRO3 PUM1 EXOC3L2 CLU SLC24A4 ZPR1 MTRFR WBP1L CERS2 CATSPERB MAP2K7 IL20RB SAMM50 BMP8A LRCH4 PRKN BDNF MROH1 PPM1N NDUFA13 FADS1 RCCD1 CLPTM1 SEMA3F RTF2 BNIPL KDM4B PLAUR AGER MTCH2 SORL1 ADD1 TBL2 NFKBIL1 MBNL1 POLK NPC1 TSNAXIP1 ARMC2 DGKB SPATA31H1 THOC7 LRFN2 SLC22A3 CCND1 RANGAP1 TRAF3 UQCR10 FST MYBPC3 USP36 SCYL1 GTF3C2 CHADL MARK4 PPIP5K2 PSORS1C1 RAD23A ANKRD31 PDE2A CDPF1 ENAH NISCH CETP CTSW DOC2A TRHR FAM167A RAB1A MMP9 ZMIZ2 PVR RFX3 DHX58 HSPA1L CD19 TMEM259 JMJD1C SLC12A4 PPP2R2C FAM193B TCF12 GNAS UBE2D3 TRAPPC6A TRIP12 IGF2 GIP HSD17B1 ACP2 DYNC2LI1 MS4A2 DPY19L4 PTK2B ANKH EP400 NOB1 NFIX FGD5 CDHR4 KIF11 RPL13 GRK4 GIN1 BTAF1 NKPD1 APOC4 LMOD1 WNK4 ANKRD28 PELO CAVIN1 NAALADL1 INS-IGF2 ARAP2 SEC16A KLHL8 LIN28A SLC9B2 CKB LTK CTIF SBNO1 MED23 ARPIN IL34 TCEA3 ARID1A USP3 FRMD8 TOMM40 LST1 APOA5 PDE4D PNPLA3 MRAS CATSPER2 MTCL3 RP1L1 SSR1 CKAP5 PVRIG CDKAL1 PLEKHH2 SEC61A2 SLC5A1 SNAPC4 JADE2 SCAP EML2 ABCB9 KLHL21 PLEKHA1 MACF1 KLHL18 PILRA ZC3H4 FRYL RNF123 TMEM219 REEP3 HSPA1B YWHAH SLCO6A1 C17orf58 RELB RPL22L1 ACE BAG6 CRB2 FAIM2 RFT1 MCCD1 THBS4 AEBP1 NPC2 TMCC2 KSR2 MTNR1B STRC IRGQ MAML3 MAPK12 HSD17B12 LRRC8E PSTPIP1 NUDC HDAC5 WHR1 SPTBN5 JMJD7-PLA2G4B TSPAN3 MARS1 RCVRN ZFAND6 KANSL1 ZNF655 NR1H3 YPEL3 HLA-DQA1 ZNF664 ERCC1 NEIL1 SLC1A4 CABLES1 CYP21A2 HEY2 CEBPB SNX32 MMS19 AP4M1 KCNJ11 EVI2A DCUN1D4 TH SHOC2 BABAM2 CYTIP UBE2R2 SLC39A8 PIK3C2A BCL7B ATXN7 RALY STARD10 PPM1G CDSN GLP2R DLG2 PRAG1 C4orf36 ZNF34 PPT2 INSR ARL6IP4 RNF214 ABHD16A OPRL1 EHD4 DMPK HLA-DRB1 COBLL1 CCDC92 TCF7L2 HSPBAP1 NBEAL2 GOLPH3L RREB1 NRXN3 DNLZ SPATA18 NYAP1 RNF5 ZNF513 DRC3 TAOK2 UNC5CL PPP1R16A IMP3 ZNF280D CRY2 RGS19 RASA1 NUCB2 UBE2Z LINGO1 PTPN23 ZDHHC18 CDC123 HMGA1 CD300LG MAPKBP1 MEIOSIN NEUROG3 IGSF23 RASGRF1 ABO MAP1A RABEP1 ZBTB46 CCDC62 ANXA9 RNF103 TP53INP1 ATPAF2 CTRB2 LIPH LUC7L GCNT7 LIF CWH43 LPA HLA-DRB5 ATXN2L TSHZ3 GPC2 ELP6 NFATC2IP AKAP6 SOX15 ADAM10 HIVEP2 AKTIP SREBF1 GPATCH3 ZNF652 CAD APOC3 BTNL2 LINGO2 JMY SGCB TMEM101 HLA-B NDUFAF6 VTI1A H2BC18 EHF NUS1 TCF19 CALCRL ZFP1 BTD PTPMT1 HNF4A SH2B1 TRAIP ROBO2 ZNF839 ANKFY1 TRIB1 ARFGAP2 MLLT10 SLC35G2 GMIP RNF6 PIM3 PRC1 TFRC TUBG2 SCARB1 FAM184A CEACAM20 ZNF101 DCAF5 CTSZ STK33 KBTBD4 STK11 FOCAD SUN2 RAPSN MAP2K5 BTBD16 SLC16A10 LY6G6D CCDC88C MTMR3 HMGA2 CBLC HERPUD1 ITGA1 BDH2 FGFBP3 ALKBH4 FAF1 ZBTB38 SETD2 RGS12 TAGLN HNRNPM CALR IGF2BP3 PATJ CDKN2A HLA-DQB1 MON1A UBE3C BCAR1 HNF1B MPHOSPH9 NUP210 PPP3CA TOM1L2 ETS1 RORA CTRB1 TLCD3B ARFRP1 RBBP5 FARSA NRBF2 PSMC3IP CUL1 PLCG2 CEP89 UBAP2 CERT1 ZNRD2 QPCTL SENP6 FBXL20 SYN2 CCNE2 BCL2L11 PURG BCL3 LRRC66 SOX7 SNRPD2 METAP2 KIAA0408 ADAP2 BMAL1 CSGALNACT1 TBX6 PLXND1 PAM NOTCH4 MAU2 DNAJC11 POU5F1 LTO1 KDM2B MSL2 DCUN1D5 AUTS2 ATG16L2 NAGLU ADCY5 ZNF408 MS4A3 PEPD STRBP DENND11 CPNE4 POLR1G CABP1 PPP4R3A IFT38 TRIM66 EIF2B4 PPP4C TNXB ZNF140 BIN1 NTAN1 CASS4 APOE REP15 CPEB3 SPI1 YKT6 AP3S2 CDKN1B TMED5 ANK1 AFF1 BEND7 TNRC6A UBE2E2 SPATC1 SMARCC1 NFAT5 CYP26C1 SAXO1 IP6K1 C22orf42 WDR12 NHSL1 HNF1A FBXO46 MST1R USP44 GIGYF1 SNX17 KCNN4 PPP1R37 HEYL LY6G5C ABCB10 PCSK7 ZFTRAF1 QSER1 DDX39B ZBTB26 BECN1 TMEM184A WSCD2 SLC4A1AP IFT52 ZNF335 FADS2 TCF4 TUBGCP4 PDZRN4 CELF1 TLE1 C8orf82 SLCO4C1 RBM5 CYB5D2 FAM171A2 SLC30A8 JMJD7 HMG20A CDCA5 RAB8B PCIF1 VKORC1 ZNF668 RGS17 ZNF236 RAB11B CFDP1 ALDOA INS ACMSD HMGCR DNMT3A SLC2A4RG LTA OGFOD2 P2RX7 SYVN1 DSTYK ARNT SPATA20 SYCE2 EHBP1L1 HHEX EIF2S2 PSMD6 MGA ZFP3 ATRAID SKOR1 ZNF76 MAFF MAP3K11 PPFIBP1 SNX11 FBXW7 CHD4 DMXL2 ZNF232 DNAJC2 TPM1 HAVCR2 CNTN2 LRMDA SEC22A MAP3K1 KIFC2 SCD5 TOX3 TRMT61A NOTCH2 MYO1F HSPA1A SEMA3G IGF2BP1 TAP1 WFS1 BEND3 FERMT2 RBMS1 ICA1L BANP ABCA1 KCNH2 ZNF512 CDK5RAP3 APOC1 SGK2 DUS2 RASGRP1 MLXIPL ARHGAP1 RELA CDK12 PCNX3 MSH5 HCN4 BIRC6 SYNDIG1L CYTH1 FBXL19 TTK PKHD1 ANGPTL4 KAT8 RSPH6A HGFAC MUC22 EVI5L HCAR3 OASL GALNT3 PTGFRN SLC44A4 THADA PCCB NUP133 RC3H2 CPQ CISD2 MPP3 CSTPP1 STX4 HLA-DRA LHFPL3 PDIK1L SENP3 RPS13 SGPL1 CENPE ADAM30 SNRPC LMX1B SPHKAP MAMSTR ZNF789 PACSIN1 BMF HROB SENP2 ZNF664-RFLNA PROX1 EIF4A1 APOA1 HORMAD1 NCR3LG1 GDPD3 NKX6-3 CAND2 PYY SLC7A7 CAMKV CCDC12 KIF9 RBL2 ERN1 NOL4 RASIP1 MLX MS4A4E PDE3B SMCO4 PABPC4 MED27 TSKU ZNF251 WDR7 CDK2AP1 LPAR5 CRTAC1 FCHSD2 SKIC2 GPN1 NUP205 ARPIN-AP3S2 CCND2 MADD MAP4 DNAJC1 NUP93 PPP1R13L FTO POC5 GPSM3 SLTM SLC9B1 APOB PDGFC TNFAIP8 TFAP2B TREML2 TTC36 ONECUT1 MAPT C6orf47 PCGF3 IPO9 PAFAH1B2 SHQ1 PCBD1 TIMP4 APOC2 ACSL1 SLC35C1 TRIM54 RBPJ FNDC4 KCTD13 MS4A6E MAP3K13 CD68 GRN CFB GCDH BOP1 NFATC3 CTSK AXIN1 GPAT4 KCNH6 IL17REL CCND3 PITPNM2 RABEP2 BCL2 ZBTB6 DNAJC5G ANKDD1B MAPK8IP1 MTF2 POLD2 BAZ1B ORAI2 CEP164 HORMAD2 PBX4 ZNF10 HLA-DQA2 BACE1 NCK1 APIP RRN3 SIDT2 MAST1 SNX10 SIK3 STX1B BMERB1 VPS33B SETD9 SPRED2 MARCHF5 GATAD2A CENPW NRBP1 LPL UNC5C TSPAN8 CLASRP DEFB136 AGPAT1 PGM1 DEUP1 CD101 ITCH BUD13 ITPKA CNN2 KCNQ1 ZNF799 SLC2A2 CCDC18 KLLN IDE SPPL3 FCER1G SNX13 ENTR1 TNKS LCAT HPGDS BAP1 DOK7 NFE2L1 ZSCAN12 RAI1 SLC5A6 C12orf43 GPR4 ASCC2 PRSS3 TBCE PHF13 CSRNP3 ARHGAP9 MRPS30 IFT172 GPSM1 LRP12 CTSS SRPRA SLC38A11 MYL7 EP300 CEACAM19 ADAMTSL3 TRPS1 KMT5A PRKRIP1 ABCC8 DMGDH GRB2 NOP2 DOCK7 MANSC4 TMEM258 PSMA3 GEMIN7 ZCWPW1 DXO CTTNBP2 TMEM161B MS4A6A EYA2 SCAF11 PPARA KLHL42 GINS2 TRIM63 WSB2 FADS3 MUS81 RBM6 AOC1 MBD6 NF1 USP6NL MINDY2 CCDC6 FEN1 SLC4A1 SIPA1 ATP5MC1 PSMA1 ELF1 ZNF268 RTN4 CNTD1 FBRSL1 GMEB1 PPOX LIPC RAB11FIP4 PPARD DCAF7 SNUPN HTR3D ST6GAL1 ANKS1A CD33 NOP14 DNAH1 EBF2 EPHX2 INTS10 E2F3 TFDP1 XKR6 PARL F2 MFHAS1 FRMD5 SIN3A PRRC2A PDIA2 CBX1 P2RX4 RILPL2 DGAT1 CHRNA2 SMIM29 SLC39A13 CKM INPP5E TTLL6 PPARG PDHX CADM1 LY6G5B CEACAM16 APH1B TNKS2 HBM RTEL1 TBCEL BPTF PPP2R3A BHMT FBXL13 ERI1 PRSS8 HERC1 HLA-C KLC3 SCIMP UBR1 DDB2 ILRUN NDUFS3 FGFRL1 JAZF1 GID4 MYBL2 TM6SF2 CALCOCO2 MED1 DENND1A RPL8 SV2A ATP6V0A1 HLA-DOB MPV17 COL27A1 RSPO3 TM4SF4 LAMA1 DR1 FOSL1 CD2AP NPAS1 BLK CSNK2B GCKR CDKN2C B4GALT3 TMEM106B CHMP4B EXOC6 UBE2G1 ARID4A STK17B HAAO DCTN2 BCKDK GOLGA3 PTPN9 SMARCAD1 ABCA7 RPAP1 LRRC14 TP53BP1 CRHR2 CDK5RAP1 KPNA2 HAUS6 CAMKK2 KAT5 MACIR FAM234A GALNT2 INAVA FIBP COASY SETD5 GATA4 TSBP1 IRS2 BHMT2 GPN2 GOLGA7 MRPS35 SIX5 EPO CRHR1 STAG1 SLC12A8 RETREG3 UHRF1 CDKN2B NUTF2 GPAM BLTP3A NLRC5 MIER3 LTBP3 MS4A4A PEAK1 KIFC1 MICB CFAP61 CARD9 MARCHF2 ATP2A1 CCDC73 SAC3D1 PSMC3 CMIP PANX2 ZMAT5 SHROOM3 HMBS LRP4 YTHDF2 INTS8 ZGPAT NCR3 NUDT5 VPS11 ZMIZ1 PDCD4 HCAR2 ACVR1C ASXL3 AOPEP PLEKHH3 COPZ2 SNX15 PRRT1 CLEC18A TPCN2 PTH1R SEC14L4 NQO1 PLA2G4B RFC5 CR2 RPGRIP1L MICA POLR1A C1orf185 RABGAP1 DRG2 CEP68 SUGP1 AGBL2 TTBK2 SLC30A3 ANHX MTMR9 FAM185A SLC12A3 SKAP1 WWP2 APOA4 ZZEF1 MAP3K3 HAPLN4 L3MBTL2 B3GALNT2 ARAP1 IGF2BP2 FANCC DTNB ZNF646 PINX1 GIPR ARL15 KRTCAP3 ZYX TSPAN32 HSF1 FAM13A INO80E ITGB6 TAP2 UNC119B GCK ISCA2 ANO6 FBXL22 LRRC24 CR1 PRSS35 DDAH2 MSRA ARHGAP45 GLIS3 RNF103-CHMP3 STAB1 CHST6 EIF5A2 ABCC5 DMWD SLC39A4 MANBA SPNS1 MPP2 ERICH2 PLTP CAMK2B HTT BCAM ZKSCAN1 EVI2B MICAL3 PSORS1C2
Column: 13195_2024_1609_MOESM5_ESM.xlsx-each_disorder_sig-symbol

Genes (488): INCA1 RAB8B DGKQ NFKBIL1 TAOK2 CPNE7 LY6G5B QPCTL ZSCAN31 PRTN3 PFN1 SAP25 SLC51A LILRA4 OTUB1 ZAN PRSS53 AZU1 TEAD3 ZNF839 MOK ELANE SKIC2 FAM117B PTBP1 ZSCAN9 SPDEF LILRB3 WNT3 FBXL19 OR4S1 PLEKHA1 PRRT2 SRCAP ZSCAN23 PLEC CCDC116 HIP1R CTSW IGLON5 GDPD3 CAMTA2 NDUFS2 ZBTB48 GNB2 NOP58 GRINA CCDC62 EPHB4 INO80E ZNF668 PITPNC1 MED16 RCN2 TNF PRRC2A CYP21A2 FKBPL RELB FOXA3 SLC12A9 RNF103-CHMP3 PTPMT1 PIP5K1A RNF167 C1QBP PPT2 EVI2B AIF1 GPX5 ITGAX OR4A47 STX4 MPIG6B KIF1C NAT9 NANOS2 PHB1 LAIR1 SPI1 GLTPD2 PPIL2 JOSD1 GRN C14orf93 TNXB CFL1 C1QTNF4 RBM23 LRRC37A ABCB9 HLA-DRB5 ASPHD1 PFDN1 MEIOSIN NRBF2 EGFL8 ANKHD1 CCDC85B LY6G5C UFSP1 CINP SRRT VWDE GPAA1 ANK3 SPG7 PGBD1 ATF6B PHOSPHO1 SF3B3 MCCD1 TULP1 TOM1L2 FUS RNF43 KISS1R PSMC3 C6orf47 DMC1 BCL7C DHX33 DDAH2 C4A CFAP119 RNF111 VKORC1 DDX39B AJUBA STK32A GID4 HLA-DQB1 LLGL1 MYO5C MINK1 KDM4B NUP88 POP7 ALDOA DRAP1 PLCG2 MYBPC3 SPATA2L LTB CELF1 ITGA2B LSM2 C4B MADD HGH1 TSBP1 HLA-DQA2 SPPL2C DARS1 RAB37 VARS2 SPAG7 FAM227A TRIP6 PCOLCE LILRB2 VPS37B KCNH6 DNAJC11 DECR2 NDUFS3 RPS9 PYCARD CTF1 ZCCHC10 PAGR1 ZNF225 PITPNA DOC2A DPEP1 MSH5 NOVA2 JMJD1C DMPK ZSCAN12 DMWD CHRNE GPSM3 FDXR TMEM175 CYC1 LY6G6C RAPSN HBEGF FNBP4 PGAP6 SORL1 ADAM10 CSNK2B ACHE GRIN2C NOTCH4 NDST3 SYMPK SNX32 VPS9D1 GTF2H4 AGER SPATA33 PBX2 MTCH2 EML2 RHPN1 ZNF687 PSMG3 BAG5 DXO LILRA5 ZNF652 CHMP3 ARL17B CKB RAI1 ILRUN WDR20 TFR2 HDAC2 TOMM22 TAF11 PTPRJ DMRTA2 EPO DRG2 SLC52A1 HSPA1L LY6G6F PPM1N PLD2 RNF5 UFC1 FIBP INPP5K ZNF227 ATPAF2 KBTBD4 GAK ABHD16A CLIC1 TRIM72 MIER2 WHR1 PLPPR3 SYTL2 MAPK3 IDUA ACMSD VMO1 SLC39A13 USP21 HSPA1A LTA LY6G6D FZD2 C17orf107 PGRMC2 FBXO24 C11orf68 LRCH4 FIMP1 ZNF276 USH1G SLC25A39 FBXO46 IRF2BP1 SLC16A9 AXIN1 KCTD13 EFEMP2 GPR4 SREBF1 ZNF226 TM4SF5 AGBL2 HLA-DRB1 OVOL1 ZSCAN26 MACROD1 RAB11FIP3 ACTL6B KAT8 L1TD1 PHKG2 PRSS8 UBE2L3 SART1 SUPT4H1 PSMB11 INAVA VSIG10L SLC25A11 YDJC GIPR HSD3B7 MAPT GNGT2 OR4C3 SNRPD2 ZDHHC19 THAP3 FAF1 NIT1 PRSS36 LACTB VARS1 KLHL21 PLEKHM1 FADS6 TREML2 TMEM106B ABCA1 TMEM219 NR1H3 MBOAT7 KANSL1 HLA-DRA OMG ANKS1A CBY1 MOSPD3 RPAIN LILRA3 DENR TAS1R1 RSPH6A ZKSCAN4 AGPAT1 FOSL1 DRC3 OR4X1 MYO15A RFX5 SUMO1 BTNL2 TFRC PHF13 FAM180B SUN2 EPPK1 TREML1 SLC38A12 DDX17 R3HDM4 BAG6 AKT3 GALNT10 NME4 RNF103 EVI2A CRHR1 SDF2L1 KIF6 MVP SLC35G2 PYDC1 BCKDK C2 TMEM265 HTRA1 OPA3 PPOX RPS27L VASP TMEM184A HIRIP3 DNAL4 OGFOD2 ZKSCAN3 MUS81 TSGA10IP CD33 GP1BA ORAI3 PPP4C NBEAL1 ZNF646 CFB TECPR2 CAND1 SETD1A MUC3A SCAPER NCR3 USP44 ISLR2 B4GALNT2 TLCD3B YPEL3 NHERF1 SEZ6L2 ITGAM HCAR1 ABI3 HLA-DOB OARD1 TBX6 ARL6IP4 RPL13 CDK10 LILRB5 AP5B1 DCAF7 SHARPIN ZNF234 PRRT1 VWA7 GPX6 CDKN2C ALKBH5 RNF40 TSEN34 PSMB4 TREM2 DEDD HSF5 PSMB5 GPANK1 LILRA6 MAF1 NSF NKAPL STX1B NELFE SFTA2 GTPBP1 NF1 ADAMTS4 SIX5 GPR25 SAPCD1 PCYT1A FAM171A2 NUP160 HLA-DQA1 ACE SLC4A1 CHMP1A RIMBP3C RUNDC3A ATG16L1 ZNF629 PARP10 B4GALT3 HSPA1B TANC2 CTSH BTBD16 ARMS2 NCK1 ETV1 IL34 LST1 MYPOP GPATCH8 BACH2 MTSS2 SELENBP1 PACSIN1 BLTP3A PSMB6 DDR1 STH APOM METAP2 CCDC89 CDIPT ENO3 RNF212 KLC1 APH1B ZC3H3 HLA-DQB2 MROH1 TRMT61A COA8 SNRPC GIGYF1 SLC4A9 MUCL3 FGFRL1 CYB561 SLC26A1 HCAR3 OPLAH
Column: 13195_2024_1609_MOESM5_ESM.xlsx-492_cross_disorder_100kb-symbol

Genes (989): SBNO1 MPDU1 ANKFY1 F2 FADS3 HMGCR AZGP1 MRPL52 HMGA2 TCF4 LCORL HLA-DMB SNX15 RABEP1 MTRFR CTSK FRMD5 EXOSC6 OGFOD1 KLC3 C12orf43 KATNAL1 SCAP TIMP4 CDIPT EHD4 SAXO1 PTGFRN ARFIP1 CEACAM16 PEAK1 KDM2B TBX6 GTF3C2 FAM13A POLR3H SH3BGRL3 MAPKBP1 TBC1D10B IGF2BP1 CCDC73 CSTF1 PPOX PSMB9 VTI1A COMMD5 ZNF668 CLPS HMG20A CKM TNKS2 GCDH LIN7C MBNL1 MLEC DDB2 SLC25A45 TMEM170A CFAP418 PILRB DGKQ NDUFS5 BDH2 KIF22 PIM3 PVRIG RPL22L1 FANCE TOM1L2 AFF1 FEN1 UBE3C ACADS PTPN23 NRBF2 RPS13 EIF4A2 CCND2 SPOP HSD17B1 ASPHD1 BTAF1 EXOC6 EIF3C KL RPA2 ZNF267 SUGP1 SLC33A1 CALR JMJD1C GPATCH3 ZNF771 PPP4R3A CCNE2 PSMA1 CASP7 PSMC3IP NCK1 RNASEH2C NCR3LG1 G6PC3 JADE2 TAX1BP1 ZC3H7B UBE2E2 KIF11 UBE2Z ITGA2B SYCE2 BHMT2 AQP5 BAG6 DHX30 TMEM259 CFDP1 TH SMIM29 DCAF16 EIF3M MRPS30 CENPU CENPE SLC39A13 PILRA FSD1L MTMR3 SPRY2 HCRT XKR6 VPS4B ARL6IP4 LRRC2 CD2AP RTF2 TMEM258 TRA2B RASSF1 PLA2G4D HLA-DPA1 GIPR NT5C1A SLC1A4 PACRG SNF8 LRRC24 AP4M1 EED RAB3IL1 SYTL1 NPIPB7 HHEX CALCOCO2 PAM MST1R ZNF235 BCL7B TLCD3B TCF7L2 NUDT3 LRRC20 FBXO7 SEMA3F CCDC12 TRMT61A STAG3 HEMK1 KLC1 ITIH4 SSPN CPNE4 PLEKHF2 DSTYK MINDY1 ATPAF2 FAM169A ZNF594 KDF1 NUDC APOLD1 SAE1 TCF12 PPP2R3A INKA1 GOLM2 TRIM13 P2RX4 ZNF707 TSPAN8 RECQL4 MLX SMCO4 BEND3 ATP1B2 KAT8 SLC35G2 MAP2K5 DTNB RTBDN CAMKK1 HLA-DQB1 MAF1 POLR2J2 NAA80 SEC16A HLA-DQB2 TXNDC12 WDR18 PRUNE1 ARNT CELF1 CLEC18A RBM6 RP1L1 JMY WSCD2 HNF1A ITGA1 MRPL33 CERT1 MSL2 HLA-DQA1 CENPW ACP2 CEP68 SHQ1 DMWD INO80E MYO15A SP2 AGBL2 DRG1 HPCAL4 CCDC85B TMIE SPATA18 TNFRSF11A PPM1G CDC123 CLIP1 CISD2 MARK3 TFAP2B USP21 GTF2H3 UBE2G1 NPRL3 SHARPIN GPX1 MT1A CTSB INTS10 APOB APOC4 MANSC4 DBF4B PPIB CABP1 WFS1 AKAP6 TAOK2 HLA-DRA MEI1 PRKN COG4 GPC2 GALNT2 PLEKHA1 APOC3 APOE MFHAS1 ATG4C KCNK7 RPL10A TAF6 CEBPB NFAT5 SLC9B2 ABCC5 SPPL3 DXO MAP1LC3A GCKR SLC5A1 PHOSPHO1 PPDPF LTK ANAPC15 APIP SCYL1 CCDC6 TRAPPC6A SH2B1 MAN2A2 SLC33A2 SLC35D4 KPNA2 SPI1 SOX7 HLA-DMA BDNF ZNF334 LRRC17 FNDC4 PRIMPOL RELB LTO1 GIP SLC39A8 OGFOD2 RTCB AMFR EP300 LRP4 STARD10 LIMK2 MTFP1 PURG RNF5 E2F3 FTO APOA4 APOA5 PSMC3 ZNHIT2 RCCD1 NUSAP1 CAMKV KAT2A AGFG2 ZNF593 INTS8 SCIMP MAZ HTRA1 SPTBN5 RMDN3 ZNF512 POLR2A VPS51 MKRN2 STMN1 TMED5 LPL FAM117A ZCCHC8 ZC3H4 GOLPH3L PSMD12 FBXL22 TAP1 NDUFAF1 COX7A2L RASGRP1 CEP164 SPARCL1 PPM1M B3GALNT2 HORMAD2 MAP3K11 RELA POM121 PPP1R37 TRAIP CDKN2C ARAP1 BCAR1 TAPBP ABCB9 TAP2 ERCC1 TM7SF2 CENPF ERICH2 ZNF232 HIRIP3 MAP1A DCUN1D4 L3MBTL2 PTPRJ SF3B2 CIBAR1 PPIE PSMD4 GADD45GIP1 DDAH2 CRHR2 KCNAB1 TM6SF2 VPS33B ADCY5 PTPMT1 RETREG3 ZDHHC18 FTSJ3 KAT5 HYAL3 NRBP1 MAN2C1 NEUROG3 FAM89B CCDC43 DEFB134 PSMB8 CYP2D6 CYP26A1 KLHL42 SLC30A8 PVR NDUFS3 PPP1R13L MAU2 JMJD7-PLA2G4B SMARCAD1 ESRP1 TMCC1 FAM167A SPNS1 BCKDK GDPD3 LYPLAL1 HERC1 STMN3 SSR3 AKTIP MSRA TMEM219 ATF6B RPS10-NUDT3 ALDOA RPL8 DDX55 COA8 TMCC2 SEZ6L2 HAUS6 VWDE GLIS3 SLC4A1AP SNRPC IGF2 ZMIZ1 TRPS1 TMEM185B GAD1 CCDC88C ALKBH5 ASCC2 MARCHF5 HPGDS PLEKHH2 RHOBTB1 RAPSN IRX5 BBS1 VEGFA SNAPC4 NUP93 RTEL1 SKIC2 PIK3C2A BCL2 NKPD1 ARMC10 ATRAID RBM5 CTSS AP5B1 YJEFN3 CSDC2 KNTC1 PSMD14 TONSL TCTA ZNF280D EIF4A1 HSD17B12 NUP88 PAFAH1B2 NOB1 CYP26C1 HAPLN4 MPHOSPH9 TUFT1 SNX1 PDK2 DPYSL5 NUCB2 ATP2A1 TSPAN3 SENP3 C1QTNF4 GPAT4 IER2 TCTN2 PITPNM2 CKMT1A LINGO1 CHADL RBBP5 SNX32 SLC24A4 CASS4 EIF2B1 NRXN3 GGPS1 TLE1 UBE2D3 DMGDH UQCRB CCDC83 CDKN2B FADS2 ORC3 PATJ RMC1 ARHGAP1 MTMR9 NCOA6 ITPKA FARSA RREB1 ACTR2 RUNDC3A SGCB ATP6V0A1 RNF123 HSPA1L MUS81 SART1 CXCL16 LEKR1 QSER1 YWHAH JAZF1 POC5 NDUFS2 ADAM10 WDR97 CABP7 ACVR1C PPP4C BMP8A INHBB PACSIN3 DEPDC5 PMPCA SCD5 SKOR1 FAM180B DNASE2 MGA SERTAD2 PIGV PCNX3 ATP2A3 KMT5A ERI1 MADD FIBP BMAL1 ZNF646 NXPH3 INSR DESI1 C17orf58 EIF2B4 CDKAL1 EXD1 ZNF408 PICALM FAM171A2 C8orf82 FCHSD2 MARK4 MACF1 FNDC11 GAL3ST3 CRIPTO LY6G5B MRPS35 YIF1A GMPPB SSR1 NUPR1 RHOA CGREF1 RBKS PABPC4 DPP4 TEX15 POLA2 FAM209A PINX1 CEP295 RRAGA GPN1 CFL1 HROB SYMPK GATAD2A MINDY2 SLC2A6 CNPY4 SEC16B EIF5A2 ZNF251 FAM234A SLC36A4 MRPL49 FBXW7 C11orf68 BLOC1S3 ZFTRAF1 ATP5MC1 NAGLU CEP85 SIDT2 DR1 POLK CDKN2A RSPO3 DEUP1 INMT RFPL2 PSME3 CSTPP1 MPP2 NECTIN2 KCNH4 RAI1 NDUFAF6 ALDH1A2 ARFGAP2 NKX6-3 MYL11 FAM185A BPTF PPIP5K2 RAD23A TTLL6 SULT1A2 FAM86B1 SLC16A9 PHOX2A TRIM72 VKORC1 CNIH2 C15orf61 RSRC2 PTH1R MAST1 ABCA1 RAB1A ZNF517 MACIR SREBF1 COASY SULT1A1 IRGQ CERS2 SIPA1 MT2A CAVIN1 BUD13 ATG16L2 OR8J3 SRRM5 HNRNPC ZNF284 ANKDD1B CYB5D2 BHMT CCR10 PPARG GRIN3B HLA-DQA2 IDE IL27 CD164L2 PISD UQCC2 RPAP1 TMEM106B HLA-DRB1 RNF214 ADAMTS4 ZNRD2 HLA-DRB5 TBCCD1 PLXND1 BTNL2 EYA2 SLC38A11 PRRT2 UNC119B SETD2 FADS1 GRN IGF2BP2 GPSM3 PRR14 ELP6 FBXO46 TOMM40 PPIF EPHA1 SERPINB8 LAMTOR4 COBLL1 RBL2 HAAO CCND1 FBXL13 UBE4A PGS1 APOA1 HDAC5 ZDHHC6 UPK3BL1 MANBA ZMAT5 BRMS1 PRC1 PPP2R2C ETS1 MLXIPL GID4 ZSCAN21 TMEM81 MAPDA KTI12 ITGB6 HSD3B7 ARHGAP39 STX10 RFT1 BECN1 PROX1 SLCO4C1 SEPTIN1 BACE1 USP44 POLR1G ARAP2 INPP5E SP5 DHX8 MYRF FRMD8 TUFM TNKS PCIF1 NR1H3 STAG1 NPC1 KRTCAP3 WHR1 STAT3 BCAM SFMBT1 CD68 GHDC DNAJB11 DRAP1 HLA-DOA ARID1A TUBGCP4 CYC1 PRSS36 REEP3 EHBP1L1 IQCH ONECUT1 SLC12A3 FAF1 RBM4B SIK3 CARD9 TIPARP ERCC2 ZNF705B ZZEF1 ZDHHC24 ARL15 CNTD1 ZNF296 STX4 DNLZ TIGD4 KIF9 NUP160 ORC4 KSR2 LRRC14 GAL3ST4 GPSM1 PDE2A ZNF705G STAT5A USP17L2 RPS6KC1 NF2 ANK1 MARCHF7 EFEMP2 PSTPIP1 KCNJ11 CLASRP SLC25A39 MTF2 ZNF652 HMGA1 HNF4A MC4R C11orf58 FZD9 SPNS2 DRC3 SLC44A1 OPRL1 ARL2 SLC22A3 LRRC66 ANXA9 STRC PCGF3 CPLX1 KBTBD4 KCNQ1 NPIPB9 CEACAM19 ST6GAL1 SCUBE3 GCNT7 P2RX7 IL17REL GATC SAT2 ABCC8 BCL3 BOLA2 POP5 CNN2 GPN2 NFKB1 CCDC62 RBMS1 DENR SPN BLTP3A IFT172 ZFP36L2 CDKN1B PNPLA3 MYBPC3 USP1 ANGPTL4 CTTNBP2 TCEA2 NEFH TAGLN PELO PACSIN1 CDK2AP1 SPATA31H1 EML2 LTBP3 MAPK3 RALY DYNC2LI1 TMEM151A EIF3CL CTRB1 TUBG1 CTSW B4GALT3 KLHL18 ANKRD31 RPS10 CPEB3 APOC2 AARS1 NFATC2IP NOTCH2 KIFC2 TUBG2 ZNF513 ATXN2L PYY CNP ZPR1 MPP3 GNAS DOCK7 CNTNAP1 TYRO3 GLP2R SFN PPIP5K1 HOXB2 SYVN1 MYL3 NCAN RCVRN TRIP6 SLC7A7 CSNK2B LTF ZNF576 CPQ PLA2G4B CCDC18 TRIM45 CD300LG OXCT2 WDR7 PCCB STAT5B KAT7 CSPG5 TVP23B FAIM2 LAT ZKSCAN1 ILRUN ALS2CL NR0B2 RGS19 MLXIP CHRNE SPRED2 CDCA5 YPEL3 SLC9B1 RAB1B C4A NBEAL2 PDHX DGKB PDIK1L PPP1R16A PLEKHH3 TP53INP1 OPA3 ATP6V0A2 HIP1R AQP6 ACE FBRS SCAPER MVP HMGN2 LEMD2 BBS2 THADA CFAP119 SNX17 TIGD3 DRG2 SHMT1 JMJD7 GIN1 TTC39A ANKH CLPTM1 FOSL1 BRD2 KDM4B ASIC1 MCM7 SLC35G5 MTCH2 UQCR10 APOC1 SCARA3 VGLL4 NQO1 SH2D2A WWP2 B4GAT1 ZNF34 CRTAC1 CAPN1 FAU GEMIN7 HORMAD1 CD33 DOC2A
Column: 13195_2024_1609_MOESM6_ESM.xlsx-FUMA_all-ensg

Paper: PMC11514822 (part 1 of 2)
